Paper: PMC13518806
Source: Rummagene, which extracts columns of genes from supplementary tables. Genes are given as human symbols even where the study used another organism, and not in the table's order.

Column: v1.xml-Table_5-Factor
Genes (6): F5 F7 ATP5PF F8 F3 F2
